Paper: PMC8384175 (part 12 of 12)
Source: Rummagene, which extracts columns of genes from supplementary tables. Genes are given as human symbols even where the study used another organism, and not in the table's order.

Column: pcbi.1009224.s006.xlsx-THYM-Unnamed_7
Caption: Selected samples and features.(XLSX)  Click here for additional data file
Genes (1936): A1BG AAAS AAK1 ABCA6 ABCB10 ABCB6 ABCD1 ABHD13 ABHD5 ABRACL ABT1 ACAP1 ACAP3 ACAT1 ACLY ACO1 ACOT4 ACSBG2 ACSL4 ACTG1 ACTL10 ACTMAP ACTR1A ACY1 ACYP2 ADAMTS13 ADAMTS6 ADCY9 ADGRE3 ADGRF3 ADGRG1 ADGRG7 ADH6 ADIPOR1 ADNP ADPRM AFF4 AFG2B AGBL5 AGFG1 AGO1 AGO3 AGPAT5 AHCYL1 AHI1 AIF1 AIFM2 AJUBA AK4 AK9 AKAP9 AKIRIN1 AKR7A2 ALAS2 ALCAM ALDH2 ALDH4A1 ALG11 ALKBH8 ALS2CL AMIGO1 AMPD2 AMTN ANGPTL2 ANK2 ANKMY2 ANKRD16 ANKRD31 ANKRD36 ANKRD46 ANKRD49 ANKRD54 ANKS1A ANLN ANTKMT ANTXR1 ANXA11 ANXA4 ANXA6 AP1B1 AP1M2 AP2B1 AP3M1 AP4S1 APBA2 APEX1 APOBR APOL2 APOL4 APOM AQP11 AR ARAP3 ARF5 ARFGAP1 ARFGEF1 ARG2 ARGLU1 ARHGAP12 ARHGAP22 ARHGAP30 ARHGAP36 ARHGAP6 ARHGEF12 ARHGEF3 ARID4A ARID5B ARL1 ARL17A ARL5A ARL6IP5 ARL6IP6 ARL8A ARL8B ARMCX2 ARMCX4 ARMH1 ARMH3 ARPC2 ARRDC1 ASB2 ASCC3 ASGR1 ASH2L ASTL ATF1 ATG13 ATG16L2 ATG2A ATG3 ATG5 ATOSB ATP12A ATP2A1 ATP2A2 ATP5MF ATP5MF-PTCD1 ATP5PD ATP5PO ATP6V0B ATP6V0E1 ATP6V1H ATP9A ATR ATXN3 AWAT1 AZIN1 AZIN2 B3GNT2 B3GNT5 B4GALNT4 B9D2 BAD BAG4 BAHCC1 BAIAP3 BANF1 BANF2 BAZ2A BBS12 BCAP31 BCAR3 BCHE BCKDHA BCL2L1 BCL7C BCO1 BEST1 BEX1 BEX3 BHLHE40 BICDL2 BIK BIN2 BIVM BLM BLZF1 BMP5 BMPR2 BMX BOLA1 BORCS7 BPGM BPHL BRCA1 BRCA2 BRD8 BRIX1 BRPF3 BRWD1 BTBD6 BTBD7 BTBD8 BTF3L4 BTLA BZW2 C11orf96 C14orf119 C15orf40 C17orf58 C19orf12 C19orf25 C19orf47 C1QTNF4 C1orf105 C1orf174 C21orf91 C3AR1 C3orf22 C3orf38 C4A C4B C5orf22 C6orf62 C9orf72 CA6 CAB39 CAB39L CABCOCO1 CABLES1 CABP1 CACNB2 CALCRL CALHM2 CALHM6 CAMK2G CANT1 CAPN6 CAPZA2 CARF CARM1 CARMIL3 CARS2 CASP3 CASP9 CAV3 CAVIN2 CBLN3 CBR4 CBX3 CC2D2B CCDC102B CCDC137 CCDC142 CCDC180 CCDC191 CCDC25 CCDC28B CCDC38 CCDC50 CCDC61 CCDC66 CCDC77 CCDC85C CCDC90B CCDC97 CCL23 CCL26 CCNI CCNL2 CCNP CCP110 CCR4 CCT3 CCT8 CD14 CD151 CD1A CD244 CD276 CD37 CD3D CD3E CD46 CD5 CD58 CD79B CD80 CD82 CDC14B CDC37 CDC7 CDCA3 CDCA7L CDH23 CDH24 CDIN1 CDK4 CDK7 CDKN2AIP CDX1 CDX4 CEMIP2 CENPB CENPM CENPN CENPQ CEP135 CEP152 CEP170 CEP170B CEP19 CEP295 CEP44 CEP57 CEP76 CEP95 CERS3 CFAP126 CFAP410 CFAP44 CFAP99 CFC1 CHAMP1 CHCHD7 CHD1L CHD9 CHFR CHIC2 CHML CHRAC1 CHRFAM7A CHST5 CHST7 CHURC1-FNTB CIB1 CILP CIMAP1B CIMIP6 CIPC CIRSR CISD2 CIT CIZ1 CKAP2 CLASP1 CLCN3 CLCN4 CLCN5 CLDN23 CLEC18C CLEC4G CLHC1 CLIC2 CLIP1 CLNS1A CLPB CLPTM1 CMC2 CMPK1 CNIH1 CNIH4 CNNM3 CNNM4 CNOT2 CNOT4 CNOT9 CNPY4 CNTN2 COA6 COG3 COG5 COIL COL4A6 COPB2 COPRS COPS3 COPS8 COQ10A COQ5 CORO7 COTL1 COX10 COX15 COX4I1 COX7B CPEB2 CPSF1 CPSF3 CPTP CRADD CRAT CREBL2 CREBRF CREBZF CRIPT CRYZL1 CS CSRNP2 CST7 CTNNBIP1 CTNS CTSH CTSV CTTNBP2NL CTU2 CUTC CWC22 CXADR CXXC5 CXorf65 CYB561 CYB561A3 CYC1 CYP2E1 CYREN CYSLTR1 DAG1 DAGLB DAPL1 DBF4 DBF4B DBI DBNDD1 DBT DCAF11 DCAF12L2 DCAF5 DCDC1 DCDC2C DCLK3 DCST2 DCSTAMP DCUN1D1 DCUN1D5 DDA1 DDO DDX28 DDX3X DDX41 DDX42 DDX43 DDX47 DDX5 DEDD2 DEF8 DEFB4A DELE1 DENND11 DENND2C DENR DEPDC5 DEPTOR DERL2 DFFB DGAT2L6 DGKA DGKK DHDDS DHRS11 DHRS13 DHRS7C DHX33 DIO1 DIP2A DIPK1A DIRAS1 DMTF1 DMWD DNAAF19 DNAAF8 DNAI7 DNMBP DNMT3B DNTT DOK1 DOLPP1 DPCD DPF2 DPP3 DPP8 DPY30 DRC10 DRD4 DRG1 DSCC1 DSG4 DSN1 DTWD2 DTX1 DTYMK DUS4L DUSP16 DUSP21 DUSP28 DYM DYNC1I1 DYNC1LI1 DYNC2I1 DYNLL1 DYNLRB1 DYNLRB2 DYRK2 DYRK4 DZANK1 E2F2 ECD EDC4 EDEM1 EDEM2 EDEM3 EFHC1 EFTUD2 EHBP1L1 EID2 EID2B EIF2B2 EIF2S2 EIF2S3 EIF2S3B EIF3D EIF3H EIF4A1 EIF4E2 EIF4G3 ELF1 ELF3 ELOC ELOVL1 EMC3 EMC6 EMC9 EML3 ENDOG ENTPD8 EPB41L4B EPHB3 EPN2 EPS8L2 EPYC ERAP1 ERAS ERBIN ERCC2 ERCC6 ERCC6L2 ERGIC1 ERMARD ESX1 ESYT2 ETFRF1 ETV4 EWSR1 EXOC3L2 EXOC5 EXOC6 EXOSC1 EZH1 F2RL2 F8 F8A1 FAAP20 FABP4 FAF1 FAHD1 FAHD2A FAHD2B FAM117A FAM117B FAM124A FAM135A FAM174C FAM187A FAM216A FAM222A FAM241A FAM32A FAM3A FAM47C FAM50A FAM76A FAM81A FASTK FATE1 FBXL13 FBXL20 FBXO34 FBXO38 FBXO43 FBXO47 FBXO48 FBXO8 FBXW5 FCHSD2 FCMR FCSK FDPS FERMT3 FEZ1 FGB FGD4 FGL2 FIBP FIS1 FIZ1 FKBPL FLOT2 FMO5 FN3K FN3KRP FNBP4 FNDC3A FNDC3B FOXI1 FOXJ2 FRAS1 FREM1 FRMPD4 FRYL FUBP3 FUCA1 FUT4 FXYD6-FXYD2 FYN GABARAP GABRA3 GAL3ST4 GAR1 GARIN5B GATAD2A GATD3 GBF1 GCN1 GDF15 GDI1 GDPD1 GDPD4 GDPD5 GDPGP1 GET1 GFPT1 GGCT GIGYF2 GIMAP6 GIMAP7 GIN1 GINS2 GIPC1 GIT2 GK5 GLI1 GLI2 GLIPR1 GLRA2 GLRX5 GLT8D1 GLUD2 GLUL GLYATL2 GMPR2 GNB5 GNG10 GNGT2 GNPAT GOLGA2 GOLT1B GP1BB GPAM GPC3 GPD1L GPI GPM6B GPN3 GPR107 GPR141 GPR171 GPR173 GPR183 GPR3 GPR50 GPR65 GPRASP2 GPRASP3 GPS2 GPX1 GRIA3 GRK5 GRWD1 GSKIP GSTCD GSTM1 GSTM5 GTF2A1 GTPBP2 GUCD1 GYG2 HAGHL HAPLN3 HARBI1 HAUS1 HCAR1 HCFC1R1 HCFC2 HDAC2 HDAC5 HDDC2 HDHD2 HDHD5 HEATR3 HEATR9 HEBP2 HERC1 HES2 HESX1 HEXIM1 HHATL HIF3A HIRIP3 HK1 HLA-DMA HLA-DOA HLA-DPA1 HLA-DQB1 HLA-DRB1 HMCN2 HMGN1 HMGN2 HMMR HMOX2 HNRNPA1 HNRNPA1L2 HOMER2 HOXA3 HPGDS HPS4 HRCT1 HS6ST2 HSD17B11 HSD17B7 HSF1 HSF2 HSF5 HSP90AA1 HSP90B1 HSPA9 HSPB9 HSPD1 HSPG2 HTRA1 HTRA4 ICMT IDH3B IGF1 IGFALS IGLL1 IGSF9 IKBKE IKZF2 IKZF5 IL10 IL16 IL17RE IL18BP IL1RAPL2 IL27RA IL2RA IL2RB IL2RG IL3 IL33R IL4R IL7R ILF3 ILK ILRUN IMP4 IMPA1 IMPG2 INF2 ING1 ING2 INHBE INKA1 INO80E INPP1 INPP5J INPPL1 INSR INTS15 INTS4 IPO7 IPO8 IPPK IRF1 IRF7 IRS4 ISCA2 ITGAD ITGAL ITGAX ITGB2 ITM2A ITPRIP ITSN1 JADE1 JADE2 JARID2 JPH1 JPH3 JRKL JUND KAT2A KBTBD13 KCNC4 KCNE4 KCNE5 KCNG3 KCNJ13 KCNJ5 KCNK6 KCNQ4 KCTD10 KCTD11 KCTD13 KCTD21 KDM1A KDM1B KDM5C KDM7A KDM8 KHNYN KIAA0232 KIAA0753 KIAA0930 KIAA1191 KIAA2013 KICS2 KIF16B KIF21A KIF22 KIF23 KIF3A KIF4B KIF7 KIFC1 KIFC2 KIZ KLF3 KLF8 KLHL11 KLHL22 KLHL3 KLHL33 KLHL6 KLRD1 KLRG1 KMT2A KNDC1 KNTC1 KPLCE KRT86 KRTAP21-3 KRTAP4-2 KTN1 LAMC1 LANCL1 LARP1B LARP4 LCMT1 LDLRAD4 LETM1 LETM2 LGALS13 LHFPL2 LILRA6 LILRB3 LINGO4 LIPJ LITAF LMTK2 LONP2 LOXL3 LPCAT3 LPO LRP11 LRP2BP LRRC14B LRRC24 LRRC40 LRRC66 LRRC70 LRRC73 LRRC75B LRRIQ1 LRTM3 LSM1 LSM11 LSP1 LSR LST1 LTB4R2 LTC4S LTV1 LY6G5C LYG1 LYPLA2 LZTS2 MAD1L1 MAD2L1BP MAFF MAGEE1 MAGEE2 MAGEH1 MAGOH MALSU1 MAML2 MAML3 MAN1A1 MANBAL MANF MAOB MAP1LC3B MAP1S MAP3K10 MAP3K5 MAP6D1 MAP7D2 MAPK11 MAPK3 MAPKAPK2 MAPKAPK3 MAPRE3 MARK3 MAST2 MBD4 MBD5 MBTPS1 MCF2 MCOLN1 MCTP2 MDFIC MEAK7 MED15 MED19 MED22 MED29 MED9 MELK MEPE METTL13 METTL14 METTL15 METTL27 MFAP2 MFSD1 MGME1 MGRN1 MICAL3 MICOS10 MICU2 MIEF1 MIER1 MIF4GD MINDY2 MINK1 MIS12 MLH3 MLST8 MMUT MOAP1 MOK MORC4 MORF4L1 MOSMO MPC2 MPDZ MPI MPRIP MRE11 MRFAP1 MRM1 MRM3 MROH8 MRPL11 MRPL14 MRPL17 MRPL28 MRPL41 MRPL44 MRPL46 MRPL47 MRPL48 MRPL49 MRPL50 MRPL52 MRPL53 MRPL54 MRPS11 MRPS12 MRPS7 MRS2 MRTO4 MSL2 MSMO1 MSRB1 MTA3 MTAP MTG2 MTHFSD MTNAP1 MTRF1L MTRFR MTUS1 MUTYH MXD1 MXD3 MYC MYCBP2 MYL6B MZT2A N4BP2L1 NCBP2 NCK1 NCKAP1L NCKAP5 NCKAP5L NCKIPSD NCOA3 NCOA6 NCOA7 NDST2 NDUFA2 NDUFA6 NDUFB5 NDUFS5 NDUFS6 NDUFV2 NEDD8 NEMF NENF NEU1 NEXMIF NF1 NFAM1 NFATC4 NFKBID NICOL1 NINJ2 NIPAL3 NLE1 NLGN4Y NLN NME3 NME7 NOB1 NOC2L NOC3L NOCT NOD2 NOL7 NOMO1 NONO NOP14 NOP53 NOP9 NOS3 NOXA1 NOXO1 NPAT NPHP4 NPM3 NQO2 NR1D1 NRBP1 NRF1 NRK NRL NSD1 NSFL1C NSMAF NSMCE2 NSMCE4A NT5C1B-RDH14 NTHL1 NTPCR NUB1 NUBP2 NUCKS1 NUDCD2 NUDT10 NUDT11 NUDT14 NUDT21 NUDT4 NUDT8 NUF2 NUP107 NUP155 NUP58 NUP85 NVL NXPH4 OAF OAZ1 OCEL1 OCLN OCSTAMP ODC1 OGA OGG1 OLFM1 OLFML2A OOEP OPA1 OR10T2 OR4N5 OR6C3 OR8H1 ORC1 ORC3 ORC5 ORC6 ORMDL3 OSBPL2 OSBPL3 OST4 OTOP3 OTUB1 OXLD1 P2RX1 P2RX7 PA2G4 PABPC3 PABPC4 PABPN1 PADI3 PAFAH1B1 PAIP1 PAK1IP1 PANO1 PAPSS1 PAQR3 PARP11 PARP15 PARP3 PATL2 PATZ1 PAWR PAX8 PBX3 PCBP1 PCCB PCDH19 PCED1A PCID2 PCLAF PCMT1 PCMTD2 PCNX1 PCSK1N PCSK7 PCSK9 PCYOX1 PCYT1B PDCD1LG2 PDE6D PDGFB PDLIM1 PDLIM2 PDPR PDZD4 PDZD7 PDZK1IP1 PEA15 PEX11A PGGHG PGPEP1 PHF19 PHLDB1 PI16 PI4KA PIDD1 PIGC PIGF PIGL PIGO PIGQ PIGW PIK3C2A PIK3CG PIK3IP1 PIK3R2 PIK3R4 PINLYP PINX1 PIR PISD PITPNM2 PITPNM3 PKD1 PKM PKN1 PLA2G4C PLCB2 PLCL1 PLD6 PLEK2 PLEKHA8 PLEKHJ1 PLIN2 PLPP5 PLS3 PLSCR2 PM20D1 PM20D2 PMAIP1 PMCH PNCK POC1B-GALNT4 POF1B POFUT4 POGLUT2 POGLUT3 POLL POLR2C POLR2F POLR3B POLR3C POLR3F POLRMT POM121 POMP POP5 POTEG POU3F4 PPCDC PPIH PPIP5K2 PPL PPM1F PPM1M PPP1R9B PPP2CA PPP4C PPP6R3 PPTC7 PRCC PRDM16 PRDX1 PRICKLE3 PRIMPOL PRKD2 PRKRIP1 PROCR PROM1 PRORP PROSER2 PRPF18 PRPF19 PRPF38A PRPF40A PRPF6 PRR14 PRR23A PRR23D2 PRRG3 PRRT2 PSG4 PSMA2 PSMA6 PSMA7 PSMB1 PSMB8 PSMD8 PSME4 PSMG2 PSTPIP1 PTCD1 PTGES PTGES3L PTGFRN PTK2 PTPA PTPMT1 PTPN12 PTPN22 PTPN7 PTPRJ PTPRK PTPRQ PWWP2A PWWP3B PYCR3 RAB1A RAB2A RAB35 RAB39B RAB43 RAB6A RAB8B RAB9B RABL6 RAD1 RAD51 RAD51B RAET1L RALGAPB RANBP2 RANBP3L RAPGEF5 RARS2 RASA3 RASA4 RASD1 RASSF2 RASSF9 RAX2 RBBP4 RBBP8NL RBL2 RBM14 RBM15 RBM17 RBM26 RBM5 RBM8A RBMY1A1 RBMY1B RBX1 RC3H1 RCAN3 RCCD1 RCN2 RCSD1 RDH11 RDX RECQL RECQL4 REEP4 RELL1 REM2 RERE RESF1 REST RETREG1 RFC3 RFX1 RGN RGPD4 RGS1 RGS10 RGS21 RHBDD3 RHOBTB3 RHPN1 RHPN2 RIC8A RIC8B RICTOR RIMKLA RIPOR1 RIT1 RITA1 RLF RLIG1 RMI2 RNF114 RNF115 RNF128 RNF138 RNF141 RNF187 RNF212B RNF26 RNF4 RNF41 RNF43 RNFT2 RNPEPL1 RPAP1 RPE RPL14 RPL18 RPL21 RPL27 RPL28 RPL30 RPL7A RPLP0 RPN2 RPP21 RPRD1A RPRD1B RPS11 RPS14 RPS23 RPS25 RPS27A RPS27L RPS4Y1 RPS4Y2 RPS5 RPS7 RPS8 RPS9 RPUSD3 RPUSD4 RRAGA RRBP1 RRP1B RRP9 RRS1 RSAD1 RSF1 RSRC2 RTF1 RTKN RTKN2 RTL10 RTL4 RUNX3 RUSC1 RUVBL1 S100A1 S100A13 S100A14 S1PR5 SAC3D1 SACM1L SAFB SAMD10 SAMD14 SAP30 SAP30BP SAP30L SARS2 SAYSD1 SBNO2 SCAMP1 SCARF1 SCLY SCML4 SCNN1G SCO1 SCO2 SCRN3 SCRT1 SCYL1 SDC4 SDF4 SDHC SDR39U1 SEC61A2 SELENOI SELENOK SELPLG SEMA4A SEMA4F SEMA6B SENP3 SENP5 SENP6 SERINC2 SERP1 SERPINB8 SESN1 SETDB2 SF3B4 SFXN1 SGCB SGCD SGCG SGMS1 SGO1 SGPL1 SGTB SH2B1 SH2D3C SH3BP2 SH3KBP1 SH3TC1 SHFL SHPK SHQ1 SHROOM4 SIAE SIPA1 SIRAL2 SIRT3 SKA2 SKI SKIL SLC10A7 SLC12A2 SLC16A2 SLC20A2 SLC22A5 SLC22A7 SLC25A12 SLC25A13 SLC25A22 SLC25A23 SLC25A51 SLC30A1 SLC30A5 SLC30A9 SLC35B2 SLC35E4 SLC35F2 SLC37A4 SLC38A12 SLC38A4 SLC38A7 SLC38A9 SLC4A1AP SLC4A2 SLC4A7 SLC5A2 SLC6A8 SLC71A2 SLC7A3 SLITRK2 SLITRK4 SLMAP SMAD6 SMARCC2 SMARCE1 SMC1B SMG6 SMIM1 SMIM12 SMIM19 SMIM8 SNRK SNRNP200 SNRNP35 SNRPA SNRPD1 SNRPD2 SNRPD3 SNX1 SNX11 SNX14 SNX27 SNX31 SOAT1 SOCS5 SOCS6 SOD2 SOWAHB SOWAHD SOX10 SOX18 SOX3 SP2 SPA17 SPACDR SPAG5 SPANXN1 SPANXN2 SPATA31F1 SPATA33 SPATC1L SPECC1L SPI1 SPINDOC SPRY4 SPRYD4 SPRYD7 SPSB3 SPTSSA SREBF1 SRGAP1 SRP54 SRP72 SRPRB SRRM1 SRRM5 SRSF11 SRSF4 SS18L1 SSB SSBP2 SSR1 SSR2 SSTR3 SSU72 SSX3 STAM2 STAP1 STARD10 STARD7 STARD8 STAT3 STAT5B STIL STK11 STN1 STRAP STX11 STX19 STXBP4 SUCLG2 SULT1C2 SURF1 SURF2 SUSD2 SUZ12 SWI5 SWT1 SYCE3 SYDE2 SYNGR1 SYS1 SYTL1 SZT2 TAF10 TAF6L TANK TAP1 TAPBPL TAPT1 TARBP1 TARS3 TAS1R1 TAS1R3 TAS2R10 TAS2R46 TAS2R50 TASL TAX1BP3 TBC1D10B TBC1D2B TCEAL2 TCEAL5 TCEAL6 TDP1 TDRD3 TEKT4 TENT5A TESK1 TESMIN TET3 TEX2 TEX26 TFB2M TGFA TGFB1 THAP12 THEM6 THEMIS TIA1 TIGD5 TIMM13 TIMM17A TIMM21 TIMM22 TIMM50 TINF2 TIPE2 TLCD3A TLCD4-RWDD3 TLE1 TLR6 TM9SF2 TM9SF3 TMED10 TMED4 TMED7 TMED9 TMEM120A TMEM128 TMEM140 TMEM143 TMEM150A TMEM170B TMEM179B TMEM216 TMEM223 TMEM237 TMEM243 TMEM25 TMEM256 TMEM40 TMEM62 TMEM63A TMEM67 TMEM69 TMEM71 TMEM9 TMPRSS6 TMSB10 TMSB15A TMSB4Y TMUB1 TMUB2 TMX4 TNFAIP2 TNFAIP3 TNFRSF19 TNFRSF6B TNFRSF9 TNFSF18 TNFSF4 TNKS TNNC1 TNNI3 TNP2 TNPO1 TNPO2 TNS1 TNS3 TOE1 TOMM20 TOMM6 TOR1B TOR3A TPCN2 TPD52L2 TPK1 TPRKB TRA2A TRADD TRAF2 TRAFD1 TRAIP TRAPPC3 TREML2 TRIB1 TRIM11 TRIM21 TRIM26 TRIM37 TRIM45 TRIM49 TRIM73 TRIM8 TRIP11 TRIP12 TRMT1L TRO TRPC4AP TRPM3 TRPM6 TRPM7 TRUB1 TSC22D2 TSEN15 TSFM TSG101 TSLIG1 TSLIG3A TSN TSPAN19 TSPO TSPYL4 TSSK6 TTI1 TTLL11 TTPAL TUBB3 TULP3 TUT7 TWF1 TXK TXNDC16 TXNDC17 TXNL4A UBA7 UBE2D2 UBE2V1 UBE2W UBE3A UBE3B UBFD1 UBR5 UBXN4 UCK1 UCN UFL1 UGT2B10 UHRF2 ULK2 UNC13B UNC50 UNC5A UPB1 UPF3A UQCC3 UQCRC2 UQCRH URI1 USH1C USP48 USP6NL USP8 UTP20 UTP23 VAMP2 VANGL1 VAPB VAT1 VAV1 VCF1 VDAC2 VDAC3 VOPP1 VPS11 VPS13C VPS16 VPS18 VPS26C VPS35 VPS36 VPS37D VPS39 VPS54 VRK1 VRK2 VSIG10 VSIG2 VSTM1 VTA1 VWF WAPL WASF2 WASHC5 WASL WDR11 WDR36 WDR37 WDR46 WDR83 WHR1 WIPF1 WNK3 WNT4 WRAP53 WTAP WWC3 WWOX XAB2 XKR6 XPO4 XPO7 XRN2 XYLT2 YBEY YES1 YIPF3 YKT6 YTHDF2 YWHAB ZBTB1 ZBTB10 ZBTB11 ZBTB2 ZBTB26 ZBTB35 ZC2HC1A ZC3H10 ZC3H11D ZC3H12B ZC3H15 ZC3H7B ZC4H2 ZCCHC14 ZCWPW2 ZDHHC14 ZDHHC15 ZDHHC7 ZER1 ZFAND4 ZFHX2 ZFP14 ZFP36 ZFP37 ZFR ZFYVE19 ZFYVE28 ZHX2 ZIC3 ZMPSTE24 ZNF189 ZNF195 ZNF2 ZNF20 ZNF200 ZNF212 ZNF219 ZNF248 ZNF250 ZNF268 ZNF316 ZNF319 ZNF326 ZNF333 ZNF337 ZNF345 ZNF365 ZNF384 ZNF397 ZNF398 ZNF404 ZNF417 ZNF420 ZNF440 ZNF462 ZNF467 ZNF474 ZNF48 ZNF507 ZNF546 ZNF567 ZNF587B ZNF589 ZNF593 ZNF614 ZNF641 ZNF644 ZNF658 ZNF688 ZNF7 ZNF705A ZNF713 ZNF714 ZNF721 ZNF749 ZNF764 ZNF771 ZNF821 ZNF830 ZNF860 ZNF862 ZNF875 ZNG1A ZNHIT2 ZNRD2 ZP1 ZSCAN25 ZSWIM5 ZSWIM6 ZSWIM9 ZWILCH ZXDB ZYG11B

Column: pcbi.1009224.s006.xlsx-THYM-Unnamed_8
Caption: Selected samples and features.(XLSX)  Click here for additional data file
Genes (981): ABCA1 ABCA2 ABHD14A ABHD14B ABHD17B ABHD5 ABHD6 ABITRAM ABL1 ABO ACAA1 ACER2 ACKR2 ACO1 ACOX2 ACTL7A ACTL7B ACTR8 ACVR2B ACY1 ADAMTS13 ADAMTS9 ADAMTSL2 AGPAT2 AGTPBP1 AJM1 AK1 AK3 ALAD ALAS1 ALDH1A1 ALDH1B1 ALDOB ALG2 ALS2CL AMBP AMIGO3 AMT ANAPC2 ANGPTL2 ANKRD28 ANO10 ANP32B ANXA1 AP1B1 APBA1 APEH APPL1 APTX AQP3 AQP7 ARF4 ARHGEF3 ARIH2 ARL6IP5 ARL8B ARPC4 ARPP21 ASB14 ASB6 ASCC2 ASPN ASS1 ASTN2 ATG7 ATP2B2 ATP6V1G1 ATRIP ATXN7 AUH AZI2 B4GALT1 BAAT BAG1 BAP1 BHLHE40 BICD2 BNC2 BRD3 BRD3OS BRK1 BRPF1 BSN BSPRY BTD C22orf31 C3orf18 C3orf49 C3orf62 C5 C8G C9orf40 C9orf78 CA9 CABP7 CACFD1 CACNA1B CACNA1D CACNA2D2 CACNA2D3 CADPS CAMK1 CAMKV CAMP CAND2 CAPN7 CASTOR1 CAV3 CCDC117 CCDC12 CCDC13 CCDC157 CCDC174 CCDC51 CCDC66 CCDC71 CCIN CCK CCL19 CCL21 CCL27 CCR1 CCR2 CCR3 CCR4 CCR5 CCR8 CCR9 CD274 CD72 CDC14B CDC25A CDC37L1 CDCP1 CDHR4 CDK20 CDK9 CDKN2A CDKN2B CEL CELSR3 CEMIP2 CENPP CEP15 CER1 CERCAM CFAP20DC CHCHD4 CHDH CHEK2 CHL1 CHMP5 CIDEC CIMIP7 CISH CIZ1 CKS2 CLASP2 CLEC3B CLIC3 CLTA CMC1 CMTM6 CMTM7 CMTM8 CNOT10 CNTFR CNTLN CNTN3 CNTN4 CNTN6 CNTRL COL15A1 COL27A1 COL5A1 COL7A1 COLQ COQ4 CORO2A CPNE9 CRAT CRBN CREB3 CRELD1 CRIPTO CRTAP CSPG5 CSRNP1 CTDSPL CTNNAL1 CTNNB1 CTSL CTSV CX3CR1 CXCR6 CYB561D2 CYLC2 CYP8B1 DAG1 DALRD3 DAPK1 DAZL DBH DCAF1 DCAF12 DCLK3 DCP1A DCTN3 DENND4C DENND6A DHX30 DIPK1B DIRAS2 DLEC1 DMRT1 DMRT2 DMRTA1 DNAH1 DNAH12 DNAI1 DNAJA1 DNAJB5 DNASE1L3 DNLZ DNM1 DOCK3 DOLK DPH3 DPM2 DPP7 DUSP18 DUSP7 DYNC1LI1 EAF1 EBLN2 ECM2 ECPAS EDEM1 EDF1 EFHB EGFL7 EIF1B EIF4E3 ELAVL2 ELP1 ELP6 EMC3 EMID1 ENDOG ENG ENTPD2 ENTPD3 ENTR1 ENTREP1 EOGT EOMES EPB41L4B EPM2AIP1 EQTN ERC2 ERP44 EWSR1 EXD3 EXOG EXOSC2 EXOSC3 EXOSC7 FAM107A FAM120A FAM163B FAM194C FAM3D FANCC FANCD2 FANCD2OS FANCG FBLN2 FBP1 FBP2 FBXL2 FBXO10 FBXW12 FBXW2 FBXW5 FCN1 FCN2 FEZF2 FGD5 FHIT FKBP15 FKTN FLNB FNBP1 FOCAD FOXD4 FOXE1 FOXP1 FPGS FRG2C FRMD4B FRMPD1 FRRS1L FUBP3 FUT7 FXN FYCO1 GABBR2 GADD45G GADL1 GAL3ST1 GALNT15 GALT GAPVD1 GAS1 GAS2L1 GASK1A GBE1 GBGT1 GCNT1 GDA GFI1B GHRL GLB1 GLDC GLE1 GLT8D1 GLYCTK GMPPB GNA14 GNAI2 GNAQ GNAT1 GNE GNG10 GNL3 GOLGA1 GOLGA2 GOLGA4 GOLM1 GORASP1 GPD1L GPR21 GPR27 GPR62 GPSM1 GPX1 GRHPR GRIN1 GRIP2 GRM2 GRM7 GSN GTF3C4 GTF3C5 GXYLT2 HABP4 HACD4 HACL1 HAUS6 HDAC11 HEMGN HEMK1 HESX1 HHATL HIGD1A HMCN2 HNRNPK HORMAD2 HRH1 HSCB HSD17B3 HSPA5 HYAL1 HYAL2 HYAL3 IARS1 IDNK IFNA1 IFNA10 IFNA13 IFNA14 IFNA16 IFNA17 IFNA2 IFNA21 IFNA4 IFNA5 IFNA6 IFNA7 IFNA8 IFNB1 IFNW1 IFRD2 IGFBPL1 IHO1 IL11RA IL17RB IL17RC IL17RD IL17RE IL5RA IMPDH2 INIP INKA1 INSL4 INSL6 INVS IP6K1 IP6K2 IQCF1 IQCF2 IQCF3 IQCF5 IQCF6 IQSEC1 IRAK2 ITGA9 ITIH1 ITIH3 ITIH4 ITPR1 JAGN1 JAK2 KANK1 KAT2B KBTBD8 KCNH8 KCTD6 KDM4C KIAA1143 KIF15 KIF27 KIF9 KLF4 KLF9 KLHDC8B KLHL18 KLHL40 KLHL9 KRABD1 KREMEN1 KYAT1 LAMB2 LAMC3 LARS2 LCN1 LCN10 LCN2 LCN6 LHFPL4 LHX2 LHX3 LHX6 LIF LIMD1 LMCD1 LMOD3 LMX1B LPAR1 LRIG1 LRRC2 LRRC3B LRRFIP2 LRRN1 LRTM1 LSM3 LSMEM2 LTF LURAP1L LYZL4 LZTFL1 MAGI1 MAN1B1 MANF MAP4 MAPKAPK3 MED22 MED27 MEGF9 MELK METTL6 MITF MKRN2 MLANA MLH1 MLLT3 MN1 MOBP MON1A MPDZ MRPL41 MRPL50 MRPS2 MRPS25 MSANTD3 MST1 MST1R MTAP MTFP1 MTMR14 MTMR3 MUSK MUSTN1 MYD88 MYL3 MYORG MYRIP NANS NBEAL2 NCBP1 NCKIPSD NCS1 NDOR1 NDUFA8 NDUFAF3 NDUFB6 NEFH NEK10 NEK4 NEK6 NELFB NF2 NFIB NFIL3 NFX1 NGLY1 NICN1 NINJ1 NIPSNAP1 NIPSNAP3A NIPSNAP3B NISCH NKIRAS1 NKTR NME6 NMRK1 NOL8 NOTCH1 NOXA1 NPR2 NPRL2 NR1D2 NR2C2 NR4A3 NR5A1 NR6A1 NSMF NT5DC2 NTMT1 NTRK2 NUDT2 NUP188 NUP210 NUP214 NUTM2F OBP2A OBP2B ODF2 OGG1 OGN OLFM1 OMD OR1J2 OR1J4 OR1L1 OR1L3 OR2K2 ORM1 ORM2 OSBP2 OSBPL10 OSM OSTF1 OXNAD1 OXSM OXSR1 OXTR P4HTM PAEP PALM2AKAP2 PAPPA PARP3 PAX5 PBRM1 PBX3 PCBP4 PCSK5 PDCD6IP PDCL PDE12 PDHB PDZRN3 PES1 PFKFB4 PGAP4 PGM5 PHF19 PHF2 PHF7 PHPT1 PIP5K1B PITPNB PKN3 PLAA PLCD1 PLCL2 PLIN2 PLXNB1 PMPCA POC1A POLE3 POMT1 PP2D1 PPARG PPM1M PPP1R26 PPP3R2 PPP4R2 PPP6C PRICKLE2 PRKACG PRKAR2A PRKCD PROK2 PRPF4 PRRC2B PRRT3 PRRX2 PRSS3 PRSS50 PRXL2C PSAT1 PSIP1 PSMB7 PSMD5 PSMD6 PTBP3 PTCH1 PTGDS PTGES PTGR1 PTGS1 PTH1R PTPA PTPN23 PTPN3 PTPRD PTPRG PUM3 PXK QRICH1 RAB14 RAB5A RABEPK RABGAP1 RAD18 RAD23B RAD54L2 RAF1 RALGDS RALGPS1 RANBP6 RAPGEF1 RARB RASL10A RASSF1 RBM15B RBM18 RBM5 RBM6 RBMS3 RC3H2 RCL1 RECK RFK RFPL1 RFT1 RFTN1 RFX3 RGP1 RGS3 RHBDD3 RHOA RIGI RLN1 RLN2 RNF123 RNF215 RNF224 ROBO1 ROBO2 ROR2 RORB RPL12 RPL14 RPL15 RPL29 RPL32 RPL35 RPL7A RPP14 RPS6 RPSA RPUSD3 RRAGA RRP9 RTP3 RUSC2 RXRA RYBP S1PR3 SACM1L SARDH SATB1 SCAP SCN10A SCN11A SCN5A SEC13 SEC14L2 SEC14L3 SEC14L4 SEC14L6 SEC16A SEC22C SEC61B SELENOK SEMA3B SEMA3F SEMA3G SEMA4D SERPINB6 SET SETD2 SETD5 SETMAR SETX SF3A1 SFMBT1 SGO1 SH2D3C SH3BP5 SH3GL2 SHB SHC3 SHISA5 SHQ1 SIGMAR1 SIT1 SLC1A1 SLC22A13 SLC22A14 SLC24A2 SLC25A20 SLC25A26 SLC25A38 SLC26A6 SLC27A4 SLC2A6 SLC2A8 SLC31A1 SLC31A2 SLC35D2 SLC35E4 SLC38A3 SLC44A1 SLC4A7 SLC6A1 SLC6A11 SLC6A20 SLC6A6 SLMAP SMARCA2 SMARCC1 SMC2 SMC5 SMU1 SNAPC3 SNAPC4 SNRK SNTN SPACA9 SPAG8 SPATA12 SPATA31A7 SPATA31D3 SPATA31D4 SPATA31F3 SPATA6L SPCS1 SPIN1 SPINK4 SPINK8 SPOUT1 SPTAN1 SPTLC1 SRGAP3 SS18L2 SSNA1 SSUH2 ST6GALNAC4 ST6GALNAC6 STAB1 STAC STIMATE STOM STOML2 STRBP STT3B STX17 STXBP1 SUCLG2 SUMF1 SURF1 SURF2 SURF4 SURF6 SUSD5 SYK SYN2 SYNPR TADA3 TAFA1 TAFA4 TAL2 TAMM41 TASOR TATDN2 TBC1D10A TBC1D13 TBC1D2 TBC1D5 TCAIM TCN2 TCTA TDRD7 TEK TESK1 TEX10 TEX264 TGFBR1 TGFBR2 TGM4 THOC5 THOC7 THRB THUMPD3 TIMP4 TJP2 TKT TLE1 TLE4 TLN1 TLR4 TLR9 TMA7 TMEFF1 TMEM115 TMEM158 TMEM210 TMEM215 TMEM245 TMEM38B TMEM40 TMEM42 TMEM43 TMEM89 TMEM8B TMF1 TMIE TMOD1 TMPPE TNC TNFSF15 TNFSF8 TNNC1 TOP2B TOPAZ1 TOPORS TOR1A TOR1B TOR2A TOR4A TPM2 TRAF1 TRAF2 TRAIP TRAK1 TRANK1 TREX1 TRIM14 TRIM32 TRIM71 TRMO TRNT1 TRUB2 TSC1 TSEN2 TTC21A TTC28 TTF1 TTLL3 TUBB4B TUSC2 TWF2 TXN TYRP1 UBA3 UBA7 UBAC1 UBAP1 UBE2E1 UBE2E2 UBE2R2 UBP1 UBQLN1 UCN2 UGCG ULK4 UNC13B UQCC5 UQCR10 UQCRC1 URM1 USP19 USP20 USP4 VAV2 VCP VGLL4 VHL VILL VIPR1 VLDLR VPS13A WDR48 WDR5 WDR6 WDR82 WHRN WNT5A WNT7A XBP1 XCR1 XIRP1 XPA XPC XYLB ZBTB43 ZBTB47 ZBTB5 ZBTB6 ZCWPW2 ZDHHC3 ZER1 ZFAND5 ZFP37 ZKSCAN7 ZMAT5 ZMYND10 ZNF169 ZNF189 ZNF197 ZNF35 ZNF385D ZNF445 ZNF501 ZNF502 ZNF510 ZNF589 ZNF619 ZNF620 ZNF621 ZNF658 ZNF660 ZNF662 ZNF717 ZNF79 ZNF852 ZNF860 ZNRF3
